Gene lists read by software from the paper's tables and supplementary files (Rummagene). Names were converted to human gene symbols, whatever the organism studied; row order is not kept.

Genes (1378): A2M, AAMDC, ABCA6, ABCA9, ABI3BP, ACAP1, ACAP2, ACBD3, ACTA2, ACTB, ACTG1, ACTG2, ADGRL4, ADH1B, ADH5, ADIRF, ADK, ADRM1, ADSL, AGR2, AGR3, AHSP, AIMP1, AK1, AKAP13, AKAP9, AKR1A1, AKR1B10, AKR1C1, AKR1C3, ALAS2, ALCAM, ALDH3A1, ALDOA, ALG5, ALKAL2, ALKBH7, AMN, ANAPC11, ANAPC5, ANKHD1-EIF4EBP3, ANKRD37, ANP32A, ANP32B, ANP32E, ANXA1, ANXA11, ANXA2, ANXA4, ANXA5, APBB1IP, APLP2, APOC1, APOC2, APOD, APOE, APP, APPL1, APRT, AREG, ARF4, ARFGAP3, ARHGAP10, ARHGAP18, ARHGAP29, ARID4A, ARID4B, ARID5B, ARL3, ARL6IP1, ARL6IP4, ARPC1B, ARPC2, ARPC3, ARPC5, ASAH1, ASAP1, ASL, ASPH, ASS1, ATF3, ATG3, ATOX1, ATP1A1, ATP2B1, ATP5F1A, ATP5F1B, ATP5F1C, ATP5F1D, ATP5IF1, ATP5MC1, ATP5MC2, ATP5MC3, ATP5ME, ATP5MF, ATP5MG, ATP5MJ, ATP5MK, ATP5PD, ATP5PF, ATP5PO, ATP6AP2, ATP6V0B, ATP6V1D, ATRX, AUP1, BACC1, BAX, BAZ1A, BAZ2B, BCAP29, BCL2A1, BCL7C, BID, BLVRB, BOLA3, BPIFA1, BPIFB1, BTF3, BUD31, BZW1, BZW2, C11orf58, C12orf57, C19orf33, C1QB, C1orf21, C1orf35, C1orf54, C3, C7, CA1, CA4, CALCOCO2, CALCRL, CALD1, CALM1, CALM3, CALML4, CALR, CAMK2N1, CAMLG, CAMP, CAMTA1, CANX, CAPG, CAPZA2, CAPZB, CARD16, CARD19, CARD8, CASP1, CASP4, CASP8, CAST, CBLC, CCAR1, CCDC25, CCDC47, CCDC88A, CCDC90B, CCL19, CCL23, CCNB1, CCNH, CCNL1, CCT2, CCT3, CCT4, CCT6A, CCT8, CD163, CD164, CD36, CD37, CD3D, CD3G, CD47, CD52, CD55, CD59, CD63, CD69, CD74, CDC123, CDC40, CDC42, CDC5L, CDKN3, CENPK, CENPW, CFAP144, CFAP276, CFAP298, CFAP36, CFH, CFP, CHCHD2, CHCHD5, CHCHD7, CHD1, CHD2, CHI3L2, CHID1, CHMP2A, CHPT1, CHST9, CHURC1-FNTB, CIAO2B, CIB1, CIMAP1B, CIRBP, CIRSR, CKLF-CMTM1, CLEC2B, CLEC4E, CLEC7A, CLIC3, CLINT1, CLTA, CLU, CMC1, CNIH4, CNN1, CNOT6L, CNPY2, COL14A1, COL1A2, COL4A1, COL6A2, COL6A3, COMMD6, COPE, COPS2, COPS9, COPZ2, CORO1A, COX17, COX4I1, COX4I2, COX5A, COX5B, COX6B1, COX6C, COX7A1, COX7A2, COX7B, COX7C, COXFA4, CPA3, CPNE3, CPNE8, CPVL, CREG1, CRELD2, CRIP1, CRLF1, CRYAB, CRYBA2, CRYL1, CSNK1A1, CSRP2, CST3, CST7, CSTA, CSTB, CTNNBL1, CTSB, CTSC, CTSD, CTSH, CTSL, CTSS, CXCL12, CXCL14, CXCL17, CXCL3, CYB5A, CYBA, CYBB, CYC1, CYP2B6, CYP3A5, CYP51A1, CYRIB, DAB2, DAD1, DAPL1, DBI, DCN, DCTN3, DCXR, DDX39A, DDX3X, DDX46, DDX5, DECR1, DEK, DGUOK, DHRS7, DHX36, DMKN, DNAJA1, DNAJB1, DNAJC1, DNAJC15, DNAJC2, DNAJC21, DNAJC3, DNAJC4, DNAJC7, DNAJC8, DNMT1, DNPH1, DPP7, DPT, DRAP1, DSTN, DUT, DYNC1LI2, DYNLRB2, DYNLT2B, EAF2, EBNA1BP2, ECH1, ECI1, ECRG4, ECSCR, EDF1, EDN1, EDNRB, EEA1, EEF1A1, EEF1B2, EEF1G, EEF2, EFHD2, EHF, EIF1, EIF2AK1, EIF2AK2, EIF2AK4, EIF3A, EIF3D, EIF3E, EIF3F, EIF3G, EIF3H, EIF3K, EIF3L, EIF3M, EIF4A1, EIF4A2, EIF4A3, EIF4B, EIF4G2, EIF5, EIF5A, EIF6, ELF1, ELF3, ELOB, ELOC, EMC3, EMP1, EMP2, EMP3, ENO1, ENY2, EPCAM, EPRS1, EPS15, EPS8, EPSTI1, ERCC1, EREG, ERGIC2, ERGIC3, ERLEC1, ERP44, ESD, ETFA, ETFB, ETHE1, ETS2, EXOSC7, EXOSC8, EXOSC9, EZR, F13A1, FAAP20, FABP1, FABP4, FABP5, FAM107B, FAM162A, FAM177A1, FAM204A, FAM3B, FAM50A, FAU, FBL, FBN1, FBP1, FBXO9, FCER1G, FCGR2A, FCGRT, FCHO2, FCN3, FDPS, FDX1, FEZ2, FGF7, FGFR1, FGGY, FH, FIBP, FIS1, FKBP11, FKBP2, FKBP5, FLT1, FMC1-LUC7L2, FNBP1L, FOLH1, FOS, FOSB, FOXP1, FRA10AC1, FST, FTH1, FTL, FUOM, FUS, FXYD1, FXYD3, FXYD5, FYB1, FYRD1, GADD45A, GADD45B, GAPDH, GLIPR1, GLRX3, GMFG, GNG5, GNL3, GNLY, GOLM1, GPATCH4, GPCPD1, GPR183, GPX3, GPX4, GRB2, GSN, GSPT1, GSTA1, GSTK1, GSTO1, GSTP1, GTF2A2, GTF2F2, GTF2I, GTF3A, GTPBP4, GUK1, GYPB, GZMA, H2AZ2, H3-3B, HACD4, HADHA, HAGH, HAMP, HBB, HBD, HBEGF, HBM, HBQ1, HCLS1, HCST, HDLBP, HEBP2, HERPUD1, HEXA, HEXB, HIGD1B, HIKESHI, HINT1, HINT2, HMGB1, HMGB2, HMGB3, HMGN2, HMGN3, HNRNPA1, HNRNPA2B1, HNRNPA3, HNRNPAB, HNRNPD, HNRNPDL, HNRNPH3, HNRNPK, HNRNPM, HNRNPR, HNRNPU, HP1BP3, HPGD, HSBP1, HSP90AA1, HSP90AB1, HSP90B1, HSPA8, HSPA9, HSPB1, HSPD1, HSPE1-MOB4, HSPH1, HYI, HYPK, ICAM2, ID2, ID4, IDH3G, IER3IP1, IFI16, IFI30, IFITM3, IFNAR2, IFNGR1, IFT172, IFT25, IFT57, IGF1, IGFBP6, IGFBP7, IGLL5, IGSF6, IKZF1, IL1B, IL1R1, IL1R2, IL32, IL33, IL6ST, IL7R, ILF3, IMPDH2, IQGAP2, IRF1, IRF2, ISG20, ITGA2B, ITGA4, ITGB1, ITGB1BP1, ITLN1, ITM2B, JAK1, JAM2, JCHAIN, JMJD1C, JPT1, JTB, KDELR1, KIF22, KIF2A, KIF5B, KIN, KLF5, KLK1, KLRB1, KLRD1, KMT2E, KRR1, KRT13, KRT14, KRT15, KRT17, KRT18, KRT19, KRT7, KRT8, KRTCAP2, KRTCAP3, KTN1, KYNU, LAMA2, LAMTOR2, LAMTOR4, LARP7, LARS1, LCN2, LCN6, LCP1, LDB2, LGALS1, LGALS2, LGALS3, LGALS4, LIFR, LIMA1, LIMCH1, LMAN1, LMNA, LMO7, LRMDA, LRRFIP1, LRRFIP2, LSM3, LSM7, LSM8, LTBP1, LUC7L3, LXN, LY75-CD302, LY96, LYAR, LYVE1, LYZ, LZIC, MACROD1, MACROD2, MACROH2A1, MAGOH, MALSU1, MAOA, MAP1LC3B, MARCO, MBD2, MCOLN1, MCTS1, MCUB, MCUR1, MDH2, MEI1, METTL26, METTL5, MFAP5, MFSD1, MGLL, MGP, MGST2, MGST3, MICOS10-NBL1, MICOS13, MLEC, MMP7, MNDA, MORF4L1, MORN5, MPC2, MRC1, MRPL11, MRPL13, MRPL20, MRPL21, MRPL37, MRPL39, MRPL47, MRPL51, MRPL52, MRPL55, MRPS18C, MRPS21, MS4A1, MS4A4A, MS4A6A, MS4A7, MSLN, MSMB, MSN, MSR1, MSRB2, MT1A, MT1E, MT1F, MT1G, MT1H, MT1M, MT1X, MT2A, MTCH2, MTDH, MTSS1, MTUS1, MUC16, MVP, MYL11, MYL4, MYL6, MYL6B, MYL9, MYLK, MZB1, MZT2A, MZT2B, NAA38, NACA, NAMPT, NANS, NAP1L1, NAPSA, NASP, NBDY, NCOA7, NCOR1, NDFIP1, NDUFA1, NDUFA11, NDUFA12, NDUFA13, NDUFA2, NDUFA7, NDUFAB1, NDUFAF3, NDUFB1, NDUFB10, NDUFB11, NDUFB2, NDUFB3, NDUFB4, NDUFB6, NDUFB7, NDUFB8, NDUFB9, NDUFC1, NDUFC2, NDUFS2, NDUFS3, NDUFS4, NDUFS5, NDUFS6, NDUFS7, NDUFS8, NDUFV1, NDUFV2, NEDD8-MDP1, NEMF, NENF, NEXN, NFIB, NFIC, NFIX, NFKBIA, NFKBIZ, NFU1, NICOL1, NIFK, NKAP, NKG7, NME1-NME2, NME2, NOP53, NOP56, NOP58, NOPCHAP1, NOSIP, NOSTRIN, NPC2, NPM1, NSA2, NSMCE4A, NSRP1, NTHL1, NUB1, NUCB2, NUCKS1, NUCLEOLIN, NUDC, NUDT22, NUDT5, NUP214, NUPR1, NUSAP1, OAZ1, OCIAD2, OGFRL1, OLFM1, OLFM4, OLR1, OPTN, OSBPL1A, OSBPL8, OSBPL9, OST4, OSTF1, P3R3URF-PIK3R3, PA2G4, PABPC1, PABPC4, PABPN1, PAFAH1B1, PAK1IP1, PAK2, PALLD, PALMD, PAPOLA, PARK7, PARP1, PAXX, PBDC1, PCM1, PDCD4, PDCD5, PDGFA, PDGFRA, PDIA3, PDXK, PEBP4, PECAM1, PET100, PEX16, PF4, PFDN2, PFDN5, PFN1, PGC, PGLS, PHGR1, PHPT1, PIGR, PILRA, PIN4, PITPNB, PLA2G1B, PLA2G2A, PLA2G7, PLAAT3, PLAC8, PLAC9, PLAUR, PLBD1, PLEK, PLEKHA3, PLEKHA5, PLIN2, PLPP3, PMP22, PMPCB, PNISR, PNN, PNRC1, PNRC2, POLD2, POLR2F, POLR2G, POLR2I, POLR2J, POLR2L, POLR3GL, POMP, POSTN, PPA2, PPBP, PPFIBP1, PPIB, PPIG, PPIH, PPM1G, PPP1R12A, PPP1R14A, PPP1R14B, PPP1R7, PPP2R2A, PQBP1, PRAP1, PRDX1, PRDX2, PRDX4, PRDX5, PRDX6, PRELID1, PRG4, PRKAR2B, PRKDC, PRMT1, PRPF40A, PRRC2C, PSAP, PSIP1, PSMA2, PSMA3, PSMA4, PSMA5, PSMA7, PSMB1, PSMB10, PSMB2, PSMB4, PSMB6, PSMC3, PSMC5, PSMD12, PSMD8, PSME1, PSME2, PSMG2, PSMG4, PTGDS, PTGES3, PTGR1, PTMA, PTMS, PTP4A2, PTPN1, PTPN6, PTPRE, PTTG1, PTTG1IP, PWP1, PYCARD, QARS1, QKI, RAB11A, RAB11FIP1, RAB13, RAB14, RAB2A, RAB8B, RABAC1, RAC1, RACK1, RAD23A, RALBP1, RALGPS2, RANBP1, RARRES1, RARRES2, RASGRP2, RASSF4, RBIS, RBM25, RBM27, RBM3, RBM39, RBM8A, RBP1, RBP2, RBP7, RBPJ, RBPMS, RBX1, RDX, REEP3, REEP5, REG1A, REL, RER1, RETN, REX1BD, REXO2, RFC1, RFC4, RFXANK, RGS10, RGS2, RHCE, RHOA, RHOBTB3, RHOQ, RIOK3, RIPOR2, RMDN1, RNASEH2B, RNASEH2C, RNASET2, RNF114, RNF13, RNF130, RNF181, ROCK1, ROMO1, RPAIN, RPL10, RPL10A, RPL11, RPL12, RPL13, RPL13A, RPL14, RPL15, RPL17, RPL18, RPL18A, RPL19, RPL21, RPL22, RPL22L1, RPL23, RPL23A, RPL24, RPL26, RPL27, RPL27A, RPL28, RPL29, RPL3, RPL30, RPL31, RPL32, RPL34, RPL35, RPL35A, RPL36, RPL36A-HNRNPH2, RPL37, RPL37A, RPL38, RPL4, RPL41, RPL5, RPL6, RPL7, RPL7A, RPL8, RPL9, RPLP0, RPLP1, RPLP2, RPN2, RPP30, RPS10, RPS11, RPS12, RPS13, RPS14, RPS15, RPS15A, RPS16, RPS19, RPS2, RPS20, RPS21, RPS23, RPS24, RPS25, RPS26, RPS27, RPS27A, RPS27L, RPS28, RPS29, RPS3, RPS3A, RPS4X, RPS5, RPS6, RPS7, RPS8, RPSA, RRBP1, RSF1, RSL1D1, RSPH9, RSRC2, RTF1, RTN4, RTRAF, RUFY1, RUVBL2, RWDD1, S100A10, S100A11, S100A12, S100A13, S100A2, S100A4, S100A6, S100A8, S100A9, S100P, SAA1, SAA2, SAMHD1, SAMSN1, SAP18, SAP30, SAR1A, SAT1, SBDS, SCGB1A1, SCGB3A1, SCGB3A2, SCP2, SCRG1, SDAD1, SDHB, SEC11C, SEC14L1, SEC31A, SEC61B, SEC61G, SEC62, SEC63, SELENOH, SELENOK, SELENOM, SELENOS, SEM1, SENP6, SEPTIN10, SEPTIN6, SEPTIN7, SERBP1, SERP1, SERPINB1, SERPINB13, SERPINB3, SERPINB4, SERPINE1, SERPINF1, SERPING1, SET, SF3B2, SF3B6, SFPQ, SFT2D1, SFTPA1, SFTPB, SFTPC, SGK1, SH3BGRL3, SH3D19, SH3GLB1, SH3YL1, SHARPIN, SIVA1, SKAP1, SKP1, SLAMF8, SLC15A3, SLC25A37, SLC26A3, SLC35B1, SLC4A7, SLIRP, SLPI, SLTM, SMAP1, SMAP2, SMARCC1, SMARCE1, SMC1A, SMC2, SMC3, SMC4, SMCHD1, SMIM1, SMIM22, SMOC2, SMTN, SNCG, SNF8, SNRPA1, SNRPB, SNRPB2, SNRPD1, SNRPD3, SNRPF, SNW1, SNX10, SNX2, SNX6, SNX9, SOD1, SOD2, SON, SP100, SP110, SPAG4, SPARCL1, SPATA6, SPATS2L, SPCS2, SPCS3, SPIC, SPINK1, SPMIP6, SPRY1, SRI, SRM, SRP14, SRP19, SRPK1, SRPRA, SRRM1, SRRM2, SRSF10, SRSF11, SRSF3, SRSF5, SRSF7, SSB, SSBP1, SSR3, SSR4, ST13, STAP2, STAT3, STAU1, STEAP4, STIMATE-MUSTN1, STK4, STOML2, STX8, STXBP2, SUB1, SUCLG1, SUDS3, SUGT1, SUPT16H, SURF1, SVIL, SYNCRIP, SYNE2, TACC1, TAF10, TAF1D, TAGLN, TALDO1, TAX1BP1, TBCA, TBCB, TBXAS1, TCEA2, TCEA3, TCEAL4, TCF25, TCF4, TCIRG1, TCP1, TECR, TESC, TFAM, TFDP2, TFF1, TFF2, TFF3, TFPI, TFRC, TGFB1, TGFBR2, TGOLN2, THBS4, THOC2, THYN1, TIMP1, TIMP2, TKT, TLN1, TM4SF1, TMA7, TMBIM6, TMC5, TMEM126A, TMEM147, TMEM14B, TMEM14C, TMEM176A, TMEM208, TMEM219, TMEM220, TMEM238, TMEM258, TMEM40, TMEM50A, TMEM54, TMEM59, TMEM97, TMOD3, TMSB10, TMSB4X, TMX4, TNFAIP2, TNFAIP6, TNFSF10, TNFSF13B, TNNT1, TNNT3, TOMM6, TOMM7, TOP1, TPD52, TPM1, TPM2, TPM3, TPM4, TPR, TPRKB, TPT1, TRAM1, TRAPPC2L, TRAPPC6A, TREM1, TREM2, TRMT112, TRPT1, TRPV2, TSLIG1, TSPAN8, TXN, TXNDC17, TXNDC5, TXNIP, TXNL1, TXNRD1, TYMP, TYROBP, TYW3, U2SURP, UAP1, UBA52, UBE2B, UBE2D1, UBE2D2, UBE2D3, UBE2H, UBE2K, UBE2Q2, UBL5, UBN1, UBXN1, UBXN4, UCHL3, UFC1, UFD1, UPF3A, UPF3B, UPP1, UQCC2, UQCR10, UQCR11, UQCRB, UQCRC1, UQCRH, UQCRQ, UROD, USP15, USP53, USP7, UTRN, UVRAG, UXT, VCAN, VCL, VIM, VPS28, VPS29, VPS36, VRK1, VSIG2, VWF, WASF2, WASHC3, WBP4, WDR54, WFDC2, WNK1, XBP1, XG, XRCC5, XRN2, YBEY, YBX1, YBX3, YIF1A, YWHAB, YWHAZ, ZC3H15, ZCCHC17, ZFAND2A, ZFAND5, ZNF331, ZNF706, ZRANB2
Column: elife-70692-supp3.xlsx-table4A-geneR1A_uniq
Caption: procedure for identifying compartment-specific genes (Olivieri et al., 2021; Figure 1C, Materials and methods, **Supplementary file 3**)  Differential alternative splicing per cell type.Separate table with the p-values based on the SpliZ and SpliZVD for each gene in each dataset, testing differences between cell types. The gene name, SpliZ p-value, SpliZVD p-value, and largest magnitude median for all compartments for SpliZ and SpliZVD for that gene are given by the geneR1A_uniq, perm_pval_adj_scZ, perm_pval_adj_svd_z0, max_abs_median_scZ, and max_abs_median_svd_z0 columns, respectively. (A) human individual 1 10X; (B) human individual 2 10X; (C) human individual 1 SS2; (D) human individual 2 SS2; (E) lemur individual 1 10X; (F) lemur individual 2 10X; (G) mouse individual 1 10X; (H) mouse individual 2 10X

Genes (838): A2M, AAMDC, ABI3BP, ACAP1, ACTA1, ACTA2, ACTG2, ADAMTS9, ADH1B, ADIRF, ADRM1, ADSL, AGR2, AGR3, AK1, AKAP13, AKR1A1, AKR1C3, ALDOA, ALKBH7, ANKRD2, ANP32B, ANXA1, ANXA11, ANXA2, ANXA5, APBB1IP, APLP2, APOC1, APOD, APPL1, APRT, AREG, ARHGAP18, ARHGAP29, ARID4B, ARID5B, ARL6IP1, ARL6IP4, ARPC1B, ARPC2, ARPC3, ARPC5, ASAP1, ASPH, ATF3, ATG3, ATOX1, ATP2B1, ATP5F1A, ATP5F1B, ATP5F1C, ATP5F1D, ATP5IF1, ATP5MC1, ATP5MC2, ATP5MC3, ATP5ME, ATP5MF, ATP5MG, ATP5MJ, ATP5MK, ATP5PD, ATP5PF, ATP5PO, ATP6V0B, ATP6V1D, AUP1, BAX, BAZ1A, BBX, BCL2A1, BCL7C, BID, BLVRB, BPIFB1, BTF3, BUD31, C11orf58, C12orf57, C19orf33, C1orf54, C3, CALD1, CALM1, CALR, CANX, CAPG, CARD16, CARS2, CASP1, CASP4, CAST, CATSPER1, CCDC25, CCDC88A, CCDC91, CCNH, CCNL1, CCT4, CD163, CD1C, CD36, CD37, CD3D, CD3G, CD47, CD48, CD52, CD55, CD63, CD68, CD74, CDC40, CFAP36, CFH, CFP, CHCHD2, CHD1, CHD2, CHI3L2, CHID1, CHMP2A, CHORDC1, CHURC1-FNTB, CIAO2B, CIB1, CIMAP1B, CIRBP, CIRSR, CKLF-CMTM1, CKM, CLEC2B, CLIC3, CLU, CMC1, CNIH4, CNPY2, COL14A1, COL1A2, COMMD6, COPE, CORO1A, COX17, COX4I1, COX5A, COX5B, COX6A2, COX6B1, COX6C, COX7A1, COX7A2, COX7B, COX7C, COXFA4, CPNE3, CPVL, CRELD2, CRIP1, CRYAB, CSNK1A1, CSRP2, CST3, CST7, CSTA, CSTB, CTSC, CTSG, CTSL, CTSS, CTSW, CXCL12, CXCL14, CXCL17, CYB5A, CYBA, CYBB, DAB2, DAD1, DBI, DCN, DCXR, DDX17, DDX3X, DDX46, DDX5, DECR1, DEK, DGUOK, DHRS7, DHX36, DNAAF1, DNAJA1, DNAJC1, DNAJC15, DNAJC21, DNAJC8, DNMT1, DPP7, DPT, DRAP1, DSTN, DUT, ECH1, ECSCR, EDF1, EEA1, EEF1B2, EEF1G, EFHD2, EIF1, EIF3D, EIF3E, EIF3G, EIF3H, EIF3K, EIF3L, EIF3M, EIF4A1, EIF4A3, EIF4B, EIF5, ELF1, ELOB, ELOC, EMC3, EMP3, ENO3, ENY2, EPS8, ERCC1, ERGIC3, ERLEC1, ERP44, ESD, ETFB, ETHE1, ETS2, EZR, FABP4, FABP5, FAM114A1, FAM50A, FAU, FBLN1, FBP1, FCER1G, FCGRT, FDPS, FIBP, FIS1, FKBP11, FKBP2, FOS, FTH1, FTL, FXYD1, FXYD3, FXYD5, FYB1, GADD45B, GAPDH, GLIPR2, GMFG, GNG5, GNLY, GPS2, GPX4, GRB2, GSTA1, GSTK1, GSTO1, GSTP1, GUK1, H2AZ2, H3-3B, HBB, HCST, HEBP2, HEXA, HEXB, HIGD1B, HINT1, HINT2, HNRNPA1, HNRNPA2B1, HNRNPD, HNRNPDL, HNRNPU, HPGD, HRC, HSBP1, HSP90AA1, HSP90AB1, HSP90B1, HSPB1, HSPD1, HSPE1-MOB4, HSPH1, HYI, HYPK, ICAM3, ID2, IDH3G, IFI30, IFITM3, IFT25, IGF1, IGFBP6, IGFBP7, IGSF6, IL1B, IL32, IL6ST, IL7R, ILF3, IQGAP2, IRF1, IRF2, ISG20, ITGA2B, ITGA4, ITGB1, ITGB1BP1, ITGB2, ITM2B, JAM2, JMJD1C, JPT1, KIF2A, KIF5B, KLRB1, KMT2E, KRT17, KRT7, KRTCAP2, KTN1, LAMTOR2, LAMTOR5, LARP7, LCN2, LCP1, LDB2, LGALS1, LGALS2, LGALS3, LMAN1, LMAN2, LMNA, LMO7, LPIN2, LRMDA, LRRFIP1, LSM7, LTA4H, LUC7L3, LY96, LYZ, MACROD1, MACROH2A1, MAGOH, MARCO, MCTS1, MCUB, MCUR1, METTL26, METTL5, MFAP5, MFSD1, MGLL, MGP, MGST2, MGST3, MICOS10-NBL1, MICOS13, MKNK2, MNDA, MORF4L1, MPND, MRPL21, MRPL47, MRPL52, MRPS18C, MRPS21, MS4A4A, MS4A6A, MS4A7, MSLN, MSMB, MSN, MSRB2, MT1A, MT1E, MT1F, MT1X, MT2A, MTCH2, MTDH, MTUS1, MVP, MYBPC1, MYL11, MYL2, MYL6, MYL6B, MYO1G, MZT2A, MZT2B, NAA38, NAAA, NACA, NANS, NAP1L1, NAPSA, NASP, NCOR1, NDFIP1, NDUFA1, NDUFA11, NDUFA12, NDUFA13, NDUFA2, NDUFA7, NDUFAB1, NDUFAF3, NDUFB1, NDUFB10, NDUFB11, NDUFB2, NDUFB4, NDUFB6, NDUFB7, NDUFB8, NDUFB9, NDUFC1, NDUFC2, NDUFS2, NDUFS3, NDUFS4, NDUFS5, NDUFS6, NDUFS7, NDUFS8, NDUFV2, NEB, NEXN, NFIC, NFKBIA, NFKBIZ, NICOL1, NKG7, NME2, NOP53, NPC2, NSA2, NSRP1, NUCB2, NUCKS1, NUDT22, NUDT5, NUP214, NUPR1, OAZ1, OCIAD2, OLR1, OPTN, OSBPL1A, OSBPL8, OST4, PABPC1, PABPN1, PALMD, PAPOLA, PCM1, PDCD5, PDXK, PET100, PF4, PFDN2, PFDN5, PFN1, PGAM2, PHPT1, PILRA, PKN1, PLA2G2A, PLA2G7, PLAC8, PLAC9, PLBD1, PLEKHA5, PLIN2, PLPP3, PLTP, PMP22, PNISR, PNN, PNRC1, POLR2F, POLR2G, POLR2I, POMP, PPA2, PPBP, PPFIBP1, PPIB, PPIG, PPP1R12A, PPP1R14A, PPP1R1A, PQBP1, PRAM1, PRDX1, PRDX2, PRDX4, PRDX5, PRDX6, PRELID1, PRKAR2B, PRRC2C, PSAP, PSIP1, PSMA3, PSMA4, PSMA5, PSMA7, PSMB1, PSMB10, PSMB2, PSMB4, PSMB6, PSMB7, PSMC3, PSMD8, PSME1, PSME2, PTGDS, PTGES3, PTMA, PTMS, PTOV1, PTP4A2, PTPN6, PTPRE, PYCARD, QARS1, RAB11A, RAB2A, RABAC1, RAC1, RACK1, RAD23A, RARRES1, RARRES2, RASGRP2, RBIS, RBM25, RBM39, RBM8A, RBP1, RBP7, RBPMS, RBX1, RDX, REEP3, REEP5, REL, RER1, RETN, REX1BD, REXO2, RGS16, RHOBTB3, RNASET2, RNF130, RNF181, ROMO1, RPL10, RPL10A, RPL11, RPL12, RPL13, RPL13A, RPL14, RPL15, RPL17, RPL18, RPL18A, RPL19, RPL21, RPL22, RPL22L1, RPL23, RPL23A, RPL24, RPL26, RPL27, RPL27A, RPL28, RPL29, RPL3, RPL30, RPL31, RPL32, RPL34, RPL35, RPL35A, RPL36, RPL36A-HNRNPH2, RPL37, RPL37A, RPL38, RPL4, RPL41, RPL5, RPL6, RPL7, RPL7A, RPL8, RPL9, RPLP0, RPLP1, RPLP2, RPN2, RPS10, RPS11, RPS12, RPS13, RPS14, RPS15, RPS15A, RPS16, RPS19, RPS2, RPS20, RPS21, RPS23, RPS24, RPS25, RPS26, RPS27, RPS27A, RPS27L, RPS28, RPS29, RPS3, RPS3A, RPS4X, RPS5, RPS6, RPS7, RPS8, RPSA, RRBP1, RSL1D1, RSRC2, RTN4, S100A10, S100A11, S100A12, S100A13, S100A2, S100A4, S100A6, S100A8, S100A9, S100P, SAP18, SAT1, SCGB1A1, SCGB3A1, SCGB3A2, SDHB, SEC11C, SEC61B, SEC61G, SEC62, SELENOH, SEM1, SEPTIN7, SERP1, SERPINF1, SF3B2, SF3B6, SFPQ, SFT2D1, SFTPA1, SFTPB, SFTPC, SGCA, SGCE, SIVA1, SKAP1, SKP1, SLC25A3, SLIRP, SLPI, SLTM, SMAP1, SMCHD1, SNCG, SNF8, SNRPB, SNRPD1, SNRPD3, SNRPF, SNTB2, SNW1, SNX10, SNX2, SNX6, SNX9, SOD1, SOD2, SON, SP100, SP110, SPARCL1, SPATS2L, SPCS2, SPRY1, SPTBN1, SRI, SRRM2, SRSF11, SRSF5, SRSF7, SSB, SSBP1, SSR3, SSR4, STAB1, STIMATE-MUSTN1, STK4, STX8, STXBP2, SUB1, SUDS3, SUGT1, SURF1, SVIL, TACC1, TAF10, TAF1D, TALDO1, TAOK3, TAX1BP1, TBCA, TBCB, TBXAS1, TCEA3, TCF25, TCF4, TCIRG1, TECR, TESC, TFF3, TFPI, TGFB1, TGOLN2, THBS4, TIMP1, TKT, TLN1, TM4SF1, TMA7, TMBIM6, TMEM14B, TMEM176A, TMEM219, TMEM258, TMEM40, TMEM50A, TMEM59, TMOD4, TMSB10, TMSB4X, TNFAIP2, TNFAIP6, TNFSF10, TNFSF13B, TNNC1, TNNC2, TNNT1, TNNT3, TOMM7, TOP1, TPM1, TPM2, TPM3, TPM4, TPR, TPT1, TRAF3IP3, TRAPPC2L, TRDN, TREM1, TREM2, TRPV2, TSLIG1, TSTD1, TXN, TXNDC17, TXNIP, TXNL1, TYMP, TYROBP, UBA52, UBE2B, UBE2D2, UBE2D3, UBL5, UBXN1, UBXN4, UCHL3, UFD1, UQCC2, UQCR10, UQCR11, UQCRB, UQCRH, UQCRQ, UXT, VIM, VPS28, VPS29, VWF, WASHC3, WFDC2, YBX1, YBX3, YIF1A, YWHAB, ZC3H15, ZFAND5, ZNF706, ZNHIT1, ZRANB2
Column: elife-70692-supp3.xlsx-table4B-geneR1A_uniq

Paper: PMC8563012 (part 1 of 4)
